Paper: PMC6533145
Source: Rummagene, which extracts columns of genes from supplementary tables. Genes are given as human symbols even where the study used another organism, and not in the table's order.

Column: v1.xml-Table_5-Locus_name
Genes (9): UNC13A, OLFM1, IMMP2L, HPF1, IRF2, RERG, HLA-DQA2, HMCN1, DPP6
